Paper: PMC13568842
Gene lists read by software from the paper's tables and supplementary files (Rummagene). Names were converted to human gene symbols, whatever the organism studied; row order is not kept.

Column: ADMA-38-e13485-s001.docx-5-Atom_4; ADMA-38-e13485-s001.docx-5-Atom_5; ADMA-38-e13485-s001.docx-7-Atom_4
Genes (5): C6, C4A, C5, C2, C3
